Paper: PMC11957390
Source: Rummagene, which extracts columns of genes from supplementary tables. Genes are given as human symbols even where the study used another organism, and not in the table's order.

Column: ppat.1012994.s007.xlsx-LSDV012_only-Gene_name
Genes (26): AHI1, ANKHD1, AP2B1, BIRC6, C1QA, CNN3, CRYGN, DIRAS2, ERMP1, FBXO15, GLI1, HTT, IFIT1, IFIT5, IGLL1, KRT14, KRT3, KRT73, KRT78, NEB, RPL6, RPLP2, RPS6, TBC1D4, TGM3, TP63
